Paper: PMC10830479 (part 1 of 3)
Source: Rummagene, which extracts columns of genes from supplementary tables. Genes are given as human symbols even where the study used another organism, and not in the table's order.

Column: 41467_2024_45143_MOESM7_ESM.xlsx-Supp_Data_4-Table_S4_Differentially_expressed_genes_between_endothelial_subclusters_during_myometrial_aging
Genes (1327): A2M, AASS, ABCB1, ABCC4, ABCG1, ABCG2, ABHD2, ABHD3, ABLIM3, ABR, ACACB, ACKR1, ACTA2, ACTB, ACTG1, ACTG2, ACTN1, ACTN4, ADAMTS4, ADAMTS6, ADAMTS9, ADAMTSL1, ADD3, ADGRF5, ADGRL3, ADGRL4, ADH1B, ADIPOR2, ADIRF, ADK, ADM5, AEBP1, AFF4, AFG2A, AGO4, AGPAT4, AHCYL1, AHI1, AKAP12, AKAP13, AKAP6, AKAP9, AKR1C3, AKT3, ALG13, ANKRD10, ANKRD12, ANKRD17, ANKRD36, ANKRD36C, ANKRD42, ANKS1A, ANO2, ANO6, ANXA1, ANXA5, APOLD1, APP, APPL2, APRT, AQP1, AR, ARAP2, ARB2A, ARHGAP26, ARHGAP31, ARHGAP6, ARHGEF12, ARHGEF3, ARHGEF7, ARID4B, ARID5A, ARID5B, ARIH1, ARL13B, ARL15, ARL5B, ARMCX4, ARMH4, ARRDC2, ARSB, ASXL1, ATF2, ATF3, ATF4, ATF6, ATF7IP, ATM, ATP11C, ATP13A3, ATP1B3, ATP2A2, ATP2A3, ATP2B4, ATP5F1E, ATP5MG, ATP8A1, ATP9A, ATP9B, AUH, AUTS2, AZIN1, B3GNT5, BAG3, BAZ1A, BAZ2B, BBLN, BBS9, BBX, BCAM, BCAS3, BCL2, BCL3, BCL6, BCR, BGN, BHLHE40, BICD1, BLTP1, BMP6, BMPR2, BNC2, BNIP3L, BPTF, BRD2, BSG, BTBD9, BTF3, BTG2, BTNL9, C11orf96, C12orf57, C1R, C1S, C1orf21, C2CD4B, CACNA1C, CACNB2, CADPS2, CALCOCO2, CALCRL, CALD1, CALR, CAMKMT, CANX, CASK, CAVIN1, CAVIN2, CAVIN3, CBLB, CBR4, CCDC3, CCDC68, CCDC80, CCDC85A, CCL14, CCL2, CCN1, CCN2, CCND2, CCND3, CCNH, CCNY, CCSER1, CD151, CD200, CD44, CD46, CD55, CD59, CD63, CD81, CD93, CDC27, CDC42BPA, CDC42EP3, CDKAL1, CDKN1A, CEBPB, CEBPD, CELF2, CEMIP2, CEP112, CFL1, CFL2, CFLAR, CGNL1, CHD1, CHMP4B, CHN1, CHORDC1, CHRM3, CHSY1, CIRBP, CKB, CLDN5, CLEC14A, CLIC4, CLK1, CLMN, CLU, CMSS1, CMTM8, CNKSR3, CNN1, CNOT2, CNOT6L, CNTLN, CNTNAP3B, COBLL1, COL12A1, COL14A1, COL15A1, COL18A1, COL1A1, COL1A2, COL21A1, COL25A1, COL3A1, COL4A1, COL4A2, COL4A5, COL6A1, COL6A2, COL6A3, COMMD10, COPA, COQ10B, COTL1, COX6A1, COX6C, COX7A2, COX7C, COXFA4, CPE, CPEB4, CPNE8, CPQ, CREB3L2, CREB5, CREBRF, CRIM1, CRIP1, CRIP2, CRISPLD2, CRYAB, CSF3, CSGALNACT1, CSNK1A1, CSRP1, CSRP2, CST3, CTBP2, CTDSPL, CTNNA1, CTNNB1, CTSC, CTSD, CTSH, CWF19L2, CXCL2, CYB5R3, CYP1B1, CYYR1, DACH1, DAPK1, DCN, DDIT4, DDR2, DDX10, DDX21, DENND4A, DEPP1, DEPTOR, DES, DHRS3, DIP2A, DIP2B, DIP2C, DIPK2B, DIS3, DLC1, DLG2, DLGAP1, DLL4, DMD, DNAAF9, DNAJA1, DNAJA4, DNAJB1, DNAJB4, DNAJB6, DNAJC1, DNAJC18, DNM3, DNMBP, DOC2B, DOCK4, DOCK9, DPP6, DPYD, DPYSL3, DRC8, DST, DSTN, DUSP16, DUSP23, DUSP6, DYNC1H1, DYNC2H1, DYNLL1, DYSF, EBF1, EDIL3, EDN1, EDNRA, EEF1A1, EEF1B2, EEF1D, EEF1G, EEF2, EEPD1, EFNA1, EGLN1, EGR1, EGR3, EHBP1, EHBP1L1, EHD2, EIF1, EIF2S2, EIF3E, EIF3G, EIF3I, EIF3J, EIF4A2, EIF4A3, ELF2, ELL2, ELMO1, ELOB, ELOC, ELOVL5, ELOVL7, ELP4, EMCN, EML1, EML4, EMP1, ENAH, ENO1, ENPP2, EPB41, EPB41L3, EPS8, EPSTI1, ERAP2, ERBIN, ESAM, ESR1, ETS1, ETS2, EVA1C, EXOC4, EXOC6, EXOC6B, EXT1, EZH2, F8, FADS3, FAM107A, FAM107B, FAM110D, FAM120B, FAM133B, FAM13C, FAM167B, FAP, FAT4, FAU, FBLN5, FBXL17, FBXL20, FBXL7, FBXO11, FBXO31, FBXO34, FER, FERMT2, FGD5, FGF13, FGL2, FHIT, FHL1, FKBP1A, FKBP5, FLI1, FLNA, FLNB, FLT1, FMO2, FN1, FNDC3B, FNIP2, FOS, FOSB, FOSL2, FOXP1, FOXP2, FRMD3, FRMD4A, FTH1, FTL, FUT8, GAB1, GAB2, GADD45B, GALNT15, GALNT18, GAPDH, GASK1B, GBE1, GCH1, GEM, GIMAP8, GIPC2, GJA1, GJA4, GJC1, GLIS3, GLS, GMNN, GNA14, GNAI3, GNAQ, GNG11, GNG12, GPATCH2, GPBP1, GPM6A, GPR176, GPX3, GPX4, GRAMD1A, GRB10, GSE1, GSTP1, GUCY1A1, GUCY1A2, GULP1, H1-10, H2AJ, H3-3B, HBEGF, HBP1, HDAC8, HDAC9, HDGFL3, HECTD4, HEG1, HELB, HERC1, HERC4, HERPUD1, HES4, HEXIM1, HGSNAT, HIBADH, HIF1A, HIF3A, HIP1, HIPK3, HIVEP2, HK1, HLA-DPA1, HLA-DPB1, HLA-DQB1, HLA-DRA, HLA-DRB1, HLA-DRB5, HLF, HMGCS1, HNRNPA1, HNRNPA3, HNRNPC, HOMER1, HSP90AA1, HSP90AB1, HSP90B1, HSPA1A, HSPA1B, HSPA4, HSPA5, HSPA6, HSPA8, HSPB1, HSPD1, HSPE1, HSPH1, HTRA1, HYAL2, ICAM1, ICAM2, ID1, ID2, ID3, ID4, IER2, IER3, IER5, IER5L, IFI16, IFI27, IFI44, IFI44L, IFITM1, IFITM2, IFITM3, IFNGR1, IFRD1, IFT88, IGF1R, IGFBP2, IGFBP3, IGFBP4, IGFBP5, IGFBP6, IGFBP7, IL1R1, IL33, IL3RA, IL6, IL6ST, IMMP2L, INPP1, INPP4B, INSIG1, INSR, INTS6, INVS, IPO7, IQCJ-SCHIP1, IQCN, IRAG1, IRAK3, IRF1, ITFG1, ITGA1, ITGA2, ITGA9, ITGB1, ITGB4, ITIH5, ITM2B, ITPKB, ITPKC, ITPRIP, ITSN2, IVNS1ABP, JAG1, JAM3, JDP2, JMJD1C, JMY, JUN, JUNB, KALRN, KANK2, KANSL1, KAT6A, KCNMA1, KCNN3, KCTD12, KDM6A, KDM6B, KIAA0232, KIAA1328, KIAA1671, KIF13A, KIF1B, KIF5B, KLC1, KLF10, KLF12, KLF2, KLF4, KLHL15, KLHL24, KMT2E, KTN1, L3MBTL4, LACTB, LAMA2, LAMB2, LAP3, LAPTM4B, LASP1, LBH, LCN6, LDB2, LDHA, LDLR, LDLRAD3, LDLRAD4, LEPR, LEPROT, LGALS1, LHFPL6, LIFR, LIMCH1, LIMS2, LITAF, LMCD1, LMNA, LMOD1, LNX1, LPAR6, LPCAT2, LPP, LRBA, LRMDA, LRP5, LRRC1, LRRC32, LRRC49, LRRC75A, LRRFIP1, LTBP1, LTBP4, LUZP1, LY6E, LY96, LYRM1, LYST, MACF1, MACROD2, MAFF, MAGI1, MAGI2, MAML3, MAN1A1, MAP1B, MAP1LC3B, MAP2K5, MAP3K1, MAP3K14, MAP3K2, MAP3K20, MAP3K5, MAP3K8, MAP4K4, MAPK10, MAPK14, MAPRE2, MARCHF3, MARCKS, MAST4, MAT2A, MBD5, MCAM, MCC, MCL1, MCTP1, MCTP2, MCU, MDFIC, MDK, MECOM, MED13, MEF2A, MEF2C, MEIS1, MEIS2, MFGE8, MFHAS1, MFSD6, MGAT4A, MGAT5, MGP, MID1, MIF, MINDY2, MIPOL1, MITF, MLF1, MLKL, MLLT3, MMRN1, MOB4, MON2, MRPL33, MSN, MSRB3, MSX1, MT-ATP6, MT-ATP8, MT-CO1, MT-CO2, MT-CO3, MT-CYB, MT-ND1, MT-ND2, MT-ND3, MT-ND4, MT-ND4L, MT-ND5, MT-ND6, MT1A, MT1M, MT1X, MT2A, MTAP, MTHFD1L, MTHFD2, MTO1, MTRF1L, MTSS1, MTUS1, MUSTN1, MX1, MXD1, MXI1, MXRA7, MYC, MYH11, MYH9, MYL6, MYL9, MYLIP, MYLK, MYO10, MYO1B, MYO1E, MYRIP, N4BP2L2, NAA38, NAALADL2, NAIP, NALF1, NAMPT, NASP, NAV2, NAV3, NBEA, NBEAL1, NCALD, NCOA2, NCOA7, NDUFA13, NDUFB2, NEDD9, NEGR1, NES, NET1, NEXN, NFAT5, NFATC2, NFATC3, NFIL3, NFKB1, NFKBIA, NFKBIZ, NHERF2, NKTR, NLRP1, NME2, NOP58, NOSTRIN, NOTCH3, NPAS3, NPC2, NPDC1, NPTN, NR1D2, NR3C2, NR4A1, NR4A2, NR4A3, NR5A2, NRF1, NRGN, NRP2, NSMCE2, NSUN6, NTN4, NTRK2, NUAK1, NUCB1, NUCLEOLIN, NUDT4, NUP98, NXN, ODF2L, OGA, OLFM1, OPA3, OPCML, OSBPL1A, OSMR, OTUD4, P3H2, P4HA1, P4HB, PABPC1, PABPC4, PALLD, PALM2AKAP2, PALS1, PAM, PARD3B, PARK7, PATJ, PAWR, PBX1, PCCA, PCDH17, PCED1B, PCF11, PCNX1, PDCD4, PDE10A, PDE2A, PDE3A, PDE4C, PDE4D, PDE8A, PDGFD, PDGFRB, PDIA3, PDIA6, PDLIM1, PDLIM3, PDLIM5, PDLIM7, PDZD2, PEAK1, PELI1, PELO, PER3, PFN1, PGM5, PHACTR1, PHC2, PHF3, PHLDA1, PHLPP1, PIAS1, PIBF1, PIK3R3, PITPNB, PITPNC1, PKIG, PKM, PKP4, PLAUR, PLCB4, PLCG2, PLCL1, PLEKHA7, PLEKHB2, PLEKHG1, PLK2, PLPP1, PLS3, PLSCR1, PLSCR4, PLVAP, PLXDC2, PLXNA2, PMEPA1, PNISR, PNP, PNRC1, PODXL, POMP, PPARD, PPDPF, PPFIBP1, PPIB, PPM1K, PPP1R12A, PPP1R12B, PPP1R15A, PPP3R1, PRDM1, PREX2, PRH1, PRKAG2, PRKCE, PRKCH, PRKD1, PRKG1, PRKN, PRMT1, PRNP, PROS1, PRSS23, PSAP, PSMA7, PSME2, PSME4, PTEN, PTGIS, PTK2B, PTMA, PTMS, PTP4A2, PTP4A3, PTPN12, PTPRB, PTPRE, PTPRK, PTPRM, QKI, RAB11A, RAB13, RAB2A, RAB31, RAB44, RABGAP1L, RACK1, RAD51B, RAI14, RALGAPA1, RALGAPA2, RALGDS, RAMP3, RAP1B, RAPGEF1, RAPGEF2, RAPH1, RARRES2, RASA2, RASSF3, RASSF8, RBKS, RBM3, RBMS2, RBMS3, RBP5, RBPMS, RCAN2, RCOR1, REL, RERG, RFC3, RFLNB, RFX2, RFX3, RGCC, RGS16, RGS5, RGS6, RHOB, RHOQ, RHOU, RIGI, RIN2, RIPOR2, RLIM, RNASE1, RNASEK, RND1, RND3, RNF122, RNF144A, RNF152, RNF19B, ROBO1, ROCK1, ROR2, RORA, RPGR, RPH3AL, RPL10, RPL10A, RPL11, RPL12, RPL13, RPL13A, RPL15, RPL17, RPL18, RPL18A, RPL19, RPL22, RPL22L1, RPL23A, RPL24, RPL26, RPL27, RPL28, RPL29, RPL3, RPL30, RPL31, RPL32, RPL34, RPL35, RPL35A, RPL36, RPL36A, RPL36AL, RPL37, RPL37A, RPL39, RPL4, RPL41, RPL5, RPL6, RPL7A, RPL8, RPL9, RPLP0, RPLP1, RPLP2, RPS10, RPS12, RPS13, RPS14, RPS15, RPS15A, RPS16, RPS17, RPS18, RPS19, RPS2, RPS21, RPS23, RPS24, RPS26, RPS27A, RPS28, RPS29, RPS3, RPS3A, RPS4X, RPS5, RPS6, RPS6KA2, RPS6KC1, RPS7, RPS8, RPS9, RPSA, RRP12, RSRP1, RTN4, RUNDC3B, RUNX1T1, RYR2, RYR3, S100A10, S100A4, S100A6, S1PR1, SAMD12, SAMD4A, SAP30BP, SAT1, SAV1, SCAPER, SCMH1, SCYL2, SDK1, SEC14L1, SEC24D, SELENOM, SELENOP, SELP, SEMA3A, SEMA4A, SEMA6A, SENP5, SENP7, SEPTIN7, SERF2, SERINC5, SERPINB1, SERPINB9, SERPINE1, SERPINH1, SERTAD1, SERTAD2, SESN3, SET, SETBP1, SGCD, SGK1, SH3BGRL3, SH3RF2, SHB, SHE, SHISA5, SIK2, SIK3, SINHCAF, SIPA1L2, SIRAL2, SKAP2, SKIL, SLC12A2, SLC1A1, SLC20A1, SLC25A25, SLC25A37, SLC25A44, SLC25A5, SLC25A51, SLC25A6, SLC38A2, SLC39A14, SLC3A2, SLC4A7, SLC60A2, SLC9A1, SLC9B2, SLCO3A1, SLIT2, SLIT3, SLMAP, SMARCC1, SMDT1, SMG1, SMTN, SMURF2, SMYD3, SNAI1, SNED1, SNTB2, SNTG2, SNX9, SOCS2, SOCS3, SOD2, SORBS1, SORBS2, SORBS3, SORT1, SOS1, SOX18, SOX5, SOX6, SOX7, SP4, SPARC, SPARCL1, SPATA13, SPATA6, SPATA6L, SPRY1, SRGAP1, SRGN, SRP14, SRSF2, SRSF4, SRSF5, SSBP2, SSH2, SSR4, ST6GAL1, ST6GALNAC3, STARD13, STARD9, STC1, STIP1, STK38L, STOM, STOX2, STX11, STXBP6, SUMF1, SUPT3H, SYN3, SYNE1, SYNPO2, SYT1, TACC1, TACR1, TAGLN, TAGLN2, TANC2, TAOK3, TBC1D1, TBC1D9, TCEAL4, TCF4, TCF7L2, TCP1, TENT5A, TEX14, TFPI2, TGFB1, TGFB1I1, TGM2, THBS1, THRB, THSD4, THSD7A, TIFA, TIMP1, TIMP2, TIMP3, TINAGL1, TIPARP, TJP1, TJP2, TLE4, TLL1, TLN1, TM4SF1, TMCC3, TMEM123, TMEM131L, TMEM135, TMEM165, TMEM178A, TMEM255B, TMEM47, TMEM70, TMSB4X, TMTC1, TNC, TNFAIP2, TNFAIP3, TNFSF10, TNRC18, TNRC6C, TNS1, TOB1, TOX2, TPD52L1, TPK1, TPM1, TPM2, TPM3, TPM4, TRAPPC9, TRIM22, TRIM25, TRIM5, TRIM69, TRPC1, TSC22D1, TSC22D2, TSC22D3, TSHZ2, TSPAN13, TSPAN7, TSPAN9, TTC17, TTC28, TUBA1A, TUBA1C, TUBB4B, TULP2, TUSC3, TWSG1, TXNIP, TXNRD1, UAP1, UBA2, UBA52, UBB, UBC, UBE2D3, UBE2H, UBE2S, UBR1, UBR5, UGCG, UMAD1, UPP1, UQCR11, UQCRQ, USP25, USP53, VASP, VCL, VEGFC, VIM, VMP1, VOPP1, VPS13C, VWA1, VWF, WAC, WARS1, WDFY3, WDR1, WDR37, WDR70, WNT2B, WSB1, WWOX, XRN1, XRRA1, YAP1, YBX1, YBX3, YPEL2, YWHAB, YWHAG, ZBTB16, ZBTB20, ZBTB46, ZC2HC1A, ZC3HAV1, ZCCHC2, ZCCHC7, ZEB1, ZEB2, ZFAND3, ZFHX3, ZFP36, ZFP36L1, ZFPM2, ZHX3, ZMIZ1, ZNF124, ZNF331, ZNF385D, ZNF521, ZNF608, ZNF704, ZRANB2, ZSWIM6

Column: 41467_2024_45143_MOESM9_ESM.xlsx-Supp_Data_6-Supplementary_Data_6_Differentially_expressed_genes_between_fibroblasts_subclusters_during_myometrial_aging
Genes (1994): A2M, AASS, ABCA10, ABCA5, ABCA6, ABCA8, ABCA9, ABHD14B, ABHD17A, ABHD3, ABHD5, ABI1, ABI3BP, ABL1, ABL2, ABLIM1, ABTB2, ACACB, ACADVL, ACAP2, ACP5, ACSM3, ACSS3, ACTA2, ACTB, ACTG1, ACTN1, ADAM10, ADAM17, ADAM33, ADAMTS1, ADAMTS16, ADAMTS19, ADAMTS2, ADAMTS3, ADAMTS4, ADAMTS5, ADAMTSL1, ADAMTSL3, ADD3, ADGRB3, ADGRL2, ADH1B, ADH5, ADIRF, ADK, ADM, AEBP1, AFAP1, AFF1, AFF3, AGAP1, AGO2, AGO3, AHCTF1, AHCYL1, AHI1, AHNAK, AKAP12, AKAP13, AKAP9, ALDH1A1, ALDH1A2, ALDH1A3, ALDH2, ALG13, ALKBH7, AMD1, ANAPC11, ANGPTL2, ANK2, ANKAR, ANKRD11, ANKRD36, ANKRD36B, ANKRD36C, ANKRD44, ANKS1B, ANO6, ANP32B, ANTXR1, ANXA1, ANXA2, ANXA5, ANXA7, AOPEP, AP2B1, AP2M1, APBB1IP, APCDD1, APEX1, APLP2, APOD, APOE, APP, APRT, AR, ARB2A, ARF4, ARF5, ARHGAP10, ARHGAP20, ARHGAP24, ARHGAP26, ARHGAP5, ARHGAP6, ARHGDIA, ARID1A, ARID5B, ARIH1, ARL13B, ARL15, ARL17B, ARL2, ARL5B, ARL6IP1, ARL6IP4, ARL6IP5, ARLN, ARMH4, ARPC1B, ARPC2, ARPC3, ARPC4, ARPC5, ASAH1, ASAP1, ASAP2, ASPN, ATF3, ATF4, ATF6, ATF7IP, ATG7, ATL2, ATM, ATOSA, ATP11A, ATP13A3, ATP1A1, ATP1B3, ATP2A2, ATP5F1A, ATP5F1B, ATP5F1C, ATP5F1D, ATP5F1E, ATP5IF1, ATP5MC1, ATP5MC2, ATP5MC3, ATP5ME, ATP5MF, ATP5MG, ATP5MJ, ATP5MK, ATP5PD, ATP5PF, ATP5PO, ATP6AP2, ATP6V0A1, ATP6V0B, ATP6V0C, ATP6V0E1, ATP6V1G1, ATP8B1, ATRAID, ATRNL1, ATXN1, ATXN7, ATXN7L1, AURKAIP1, AUTS2, AXL, AZIN1, B2M, B3GLCT, B4GALT1, B4GALT5, BACH1, BAIAP2, BASP1, BBLN, BBS9, BBX, BCAP29, BCAS2, BCL3, BCL6, BCL7C, BDP1, BGN, BHLHE40, BLOC1S1, BMERB1, BNC2, BNIP3L, BOD1L1, BPNT2, BPTF, BRAF, BRD2, BRI3, BRK1, BSG, BST2, BTAF1, BTBD9, BTF3, BTG2, BTG3, BTRC, C11orf96, C12orf57, C16orf89, C19orf53, C1QBP, C1QTNF4, C1QTNF7, C1R, C1RL, C1S, C1orf21, C2CD5, C3, C7, CAB39L, CACNA1C, CACNA2D1, CACNB2, CADPS2, CALCRL, CALD1, CALR, CALU, CAMK1D, CAMK2N1, CAMKMT, CAMLG, CAMSAP2, CAMTA1, CANX, CAP1, CAPN2, CAPNS1, CAPZB, CARHSP1, CARMIL1, CAST, CAVIN1, CAVIN3, CBR1, CBR4, CCDC171, CCDC50, CCDC71L, CCDC80, CCDC85B, CCDC88A, CCDC91, CCL11, CCL2, CCN1, CCN2, CCN4, CCN5, CCNB1IP1, CCND2, CCNH, CCNI, CCNK, CCNL1, CCNYL1, CCT6A, CD151, CD164, CD248, CD302, CD34, CD44, CD55, CD59, CD63, CD81, CD9, CD99, CDC42EP4, CDC50A, CDH11, CDH13, CDK14, CDK17, CDK2AP1, CDK8, CDKAL1, CDKN1A, CDKN1C, CDR2, CEBPB, CEBPD, CELF2, CENPC, CEP112, CEP290, CEP85L, CERCAM, CERS2, CERT1, CFL1, CHCHD2, CHD1, CHD2, CHIC2, CHKA, CHMP2A, CHORDC1, CHPF, CHST11, CHSY1, CHSY3, CIRBP, CKB, CLASP1, CLASP2, CLDN11, CLEC11A, CLEC2B, CLIC1, CLIC4, CLIP1, CLK1, CLMP, CLTA, CLU, CMSS1, CMYA5, CNBP, CNN1, CNN2, CNN3, CNOT1, CNOT4, CNPY2, CNTN1, CNTRL, COG5, COG6, COL12A1, COL14A1, COL15A1, COL18A1, COL1A1, COL1A2, COL21A1, COL3A1, COL4A1, COL4A2, COL4A5, COL6A1, COL6A2, COL6A3, COP1, COPE, COPS6, COPS9, COPZ2, COQ10B, CORO1C, COX4I1, COX5B, COX6A1, COX6B1, COX6C, COX7A1, COX7A2, COX7B, COX7C, COX8A, COXFA4, CPED1, CRABP2, CRADD, CREB5, CREBBP, CREBRF, CRIM1, CRIP1, CRIP2, CRISPLD2, CROCC, CRTAP, CRY1, CRY2, CRYAB, CSAD, CSNK2B, CSRNP1, CSRP1, CST3, CSTB, CSTPP1, CTBP2, CTDSP2, CTNNAL1, CTNNB1, CTNND1, CTSB, CTSD, CTSF, CTSK, CTSL, CTSZ, CTTN, CTTNBP2, CUTA, CUX1, CWF19L2, CXCL12, CYB5R3, CYBA, CYBRD1, CYC1, CYCS, CYGB, CYP1B1, CYP7B1, CYTH3, DAAM1, DAAM2, DAB2, DAD1, DAZAP2, DBI, DBN1, DBNDD2, DCLK1, DCN, DCTN2, DCTN3, DCXR, DDIT3, DDIT4, DDOST, DDR2, DDT, DDX17, DDX21, DDX24, DDX3X, DDX5, DENND1A, DENND2A, DENND4A, DENND5A, DENND5B, DEPP1, DGKB, DGKH, DGUOK, DHRS3, DHX9, DIAPH2, DIP2B, DIP2C, DIPK2A, DIS3, DKK3, DLC1, DLG2, DMD, DNAJA1, DNAJB1, DNAJB4, DNAJB6, DNAJB9, DNAJC1, DNAJC3, DNAJC8, DNTTIP2, DOCK11, DOCK4, DPP6, DPP7, DPT, DPYD, DPYSL2, DPYSL3, DRAP1, DRC8, DSCAML1, DSE, DST, DSTN, DUSP1, DUSP16, DYNC2H1, DYRK1A, EBF1, ECHDC2, ECI1, ECM1, ECPAS, EDA, EDF1, EDIL3, EDNRA, EEF1A1, EEF1B2, EEF1D, EEF1G, EEF2, EEF2K, EFEMP1, EFEMP2, EFHD1, EFNB2, EGFR, EGR1, EID1, EIF1AX, EIF2S3, EIF3D, EIF3F, EIF3G, EIF3J, EIF3K, EIF3M, EIF4A1, EIF4A3, EIF4B, EIF4E, EIF5, EIF5A, ELF1, ELF2, ELK3, ELL2, ELN, ELOB, ELOVL5, ELP4, EMILIN1, EML4, EMP1, EMP3, ENAH, ENG, ENO1, ENPEP, ENPP1, ENSA, EPB41L2, EPB41L5, EPHA6, EPHX1, ERC1, ERCC1, ERF, ERH, ERLEC1, ERN1, ERO1B, ERP29, ERRFI1, ESD, ESR1, ESYT2, ETF1, ETFB, ETV6, EVA1B, EVI5, EXOC4, EXOC6B, EXT1, EYA2, FADS3, FAF2, FAM107B, FAM110B, FAM114A1, FAM133B, FAM13A, FAM171B, FAM180B, FAM193A, FAM20A, FAM20C, FAM241A, FAM3C, FAP, FARP2, FARS2, FAU, FBLN1, FBLN2, FBLN5, FBN1, FBXL7, FBXO11, FBXO32, FBXW7, FCGRT, FER, FERMT2, FGD4, FGF7, FGFR1, FHIT, FHL1, FHL2, FIGN, FILIP1L, FIS1, FKBP10, FKBP1A, FKBP5, FKBP8, FKBP9, FLNA, FLOT1, FMNL2, FN1, FNBP1, FNDC3A, FNDC3B, FNIP2, FOS, FOSB, FOXN3, FOXO1, FOXO3, FOXP2, FREM1, FRYL, FSTL1, FSTL3, FTH1, FTL, FUS, FXR1, FXYD6, FYN, FYRD1, GAB1, GAB2, GABARAP, GABARAPL2, GADD45B, GADD45GIP1, GAPDH, GARNL3, GAS1, GAS6, GAS7, GASK1B, GATAD2A, GBE1, GBF1, GEM, GFPT2, GGCT, GGT5, GHR, GINM1, GLIS3, GLS, GNA14, GNAI1, GNAI2, GNAI3, GNB2, GNG11, GNG5, GOLGA8A, GOLGB1, GORASP2, GPAA1, GPATCH4, GPC3, GPC6, GPCPD1, GPHN, GPNMB, GPRC5A, GPX3, GPX4, GRB10, GREB1, GREB1L, GRINA, GRK5, GRM7, GRN, GSN, GSTM5, GSTO1, GSTP1, GTF2B, GUK1, GULP1, GXYLT2, GYPC, H1-0, H1-10, H1-2, H1-4, H2AC19, H2AC20, H2AJ, H2AZ1, H3-3A, H3-3B, H6PD, HADHA, HAND2, HBP1, HCFC1R1, HDAC4, HDGF, HECTD2, HEG1, HERC4, HES1, HES4, HEXB, HEXIM1, HGSNAT, HIBCH, HIC1, HIF1A, HIF3A, HIGD2A, HINT1, HIPK3, HIVEP2, HK1, HLA-A, HLA-C, HLA-E, HM13, HMGA1, HMGB1, HMGN1, HMGN2, HMGN3, HNMT, HNRNPA0, HNRNPA1, HNRNPA2B1, HNRNPA3, HNRNPAB, HNRNPC, HNRNPF, HNRNPH1, HNRNPH3, HNRNPM, HNRNPU, HOMER1, HOXA10, HOXA11, HPGD, HPSE2, HSD17B10, HSD17B11, HSP90AA1, HSP90AB1, HSP90B1, HSPA12A, HSPA1A, HSPA1B, HSPA5, HSPA8, HSPB1, HSPB6, HSPD1, HSPE1, HSPH1, HTRA1, HYCC1, IARS1, ICA1L, ICAM1, ID1, ID2, ID3, ID4, IDH3G, IER2, IER3, IER5L, IFITM1, IFITM2, IFITM3, IFNAR1, IFNGR1, IFNGR2, IFRD1, IFT88, IGF1, IGF1R, IGFBP2, IGFBP3, IGFBP4, IGFBP6, IGFBP7, IL15RA, IL16, IL1R1, IL1RAPL1, IL4R, IL6ST, IMMP2L, INAFM1, INPP4B, INPP5A, INSIG1, INTS6, INVS, IPO7, IQCN, IQGAP1, IRF1, IRS2, ISCU, ISLR, ITGA1, ITGA11, ITGA5, ITGA8, ITGAV, ITGB1, ITGB1BP1, ITGB5, ITGB8, ITM2A, ITM2B, ITM2C, ITPR1, ITPRIPL2, IVNS1ABP, JAG1, JAK1, JAK2, JARID2, JAZF1, JDP2, JMJD1C, JTB, JUN, JUNB, JUND, JUP, KALRN, KANK2, KAT6A, KAT6B, KCMF1, KCNIP4, KCNMA1, KCNMB2, KCNN3, KCTD8, KDELR1, KDELR2, KDM2A, KDM4B, KDM4C, KDM6A, KHDRBS1, KHDRBS3, KIAA0232, KIAA1328, KIAA1958, KIF13A, KIF1B, KLC1, KLF10, KLF12, KLF2, KLF3, KLF4, KLF6, KLF7, KLF9, KLHL23, KLHL24, KLHL29, KLHL4, KMT2A, KMT2C, KMT2E, KPNA1, KPNA4, KRT10, KRT19, KRTCAP2, LAMA2, LAMB1, LAMB2, LAMC1, LAMP1, LAMP2, LAMTOR1, LAMTOR4, LAPTM4A, LARGE1, LATS2, LBR, LCOR, LDB2, LDHA, LDHB, LDLR, LDLRAD4, LEPROT, LGALS1, LGALS3, LGALS3BP, LHFPL2, LHFPL6, LIFR, LIMS1, LIN7A, LITAF, LMAN1, LMCD1, LMF2, LMNA, LMO3, LMOD1, LONRF1, LONRF2, LONRF3, LPAR1, LPCAT2, LPIN1, LPP, LRBA, LRCH1, LRFN5, LRIG1, LRP1, LRP10, LRP6, LRPAP1, LRRC23, LRRC41, LRRFIP1, LRRFIP2, LRRN4CL, LSAMP, LTBP1, LTBP2, LTBP4, LUC7L, LUM, LUZP1, LY6E, LYPLAL1, MACROH2A1, MAF, MAF1, MAFF, MAGI2, MAGI3, MAMDC2, MAML3, MAN1A1, MAN2A1, MANF, MAP1B, MAP2K2, MAP2K4, MAP3K20, MAP3K4, MAP4K4, MAP4K5, MAPK10, MAPK6, MAPK8, MAPK9, MAPKAPK2, MARCHF3, MARCKS, MARCKSL1, MAST2, MAST4, MBD5, MBNL1, MBP, MCC, MCL1, MCRIP1, MCU, MDFIC, MDH2, MDK, MECP2, MED13L, MEDAG, MEF2A, MEF2D, MEIS1, MEIS2, MFAP2, MFAP4, MFGE8, MFHAS1, MGA, MGAT1, MGP, MICOS13, MIDEAS, MIDN, MIF, MIPOL1, MITF, MKNK2, MLF1, MLF2, MLLT3, MLXIP, MMP14, MMP19, MMP2, MMP23B, MOB3B, MOXD1, MPG, MPST, MPZL1, MRC2, MRFAP1, MRPL41, MRPS6, MRTFA, MSI2, MSRB2, MSRB3, MT-ATP8, MT-CO1, MT-CO2, MT-CYB, MT-ND1, MT-ND2, MT-ND3, MT-ND4L, MT-ND5, MT-ND6, MT1X, MT2A, MTDH, MXRA5, MXRA7, MXRA8, MYADM, MYC, MYDGF, MYH10, MYH11, MYH9, MYL12A, MYL12B, MYL6, MYL9, MYLK, MYO15B, MYO1D, MYO1E, MYO9A, MYO9B, MZT2A, MZT2B, NAA15, NAALADL2, NACA, NAGLU, NAMPT, NAP1L1, NASP, NBEA, NBL1, NCAM1, NCOA2, NCOA3, NCOR2, NDEL1, NDFIP1, NDN, NDRG1, NDRG2, NDUFA1, NDUFA11, NDUFA13, NDUFA2, NDUFA3, NDUFAF3, NDUFB1, NDUFB10, NDUFB11, NDUFB2, NDUFB4, NDUFB7, NDUFB8, NDUFC2, NDUFS5, NDUFS6, NDUFS7, NDUFS8, NDUFV1, NEDD8, NENF, NEU1, NFAT5, NFATC1, NFATC2, NFE2L2, NFIA, NFIC, NFIL3, NFIX, NFKB1, NFKBIA, NFKBIZ, NGRN, NHERF2, NHSL2, NIBAN1, NID1, NMD3, NME2, NME3, NME7, NMT1, NMT2, NNMT, NOD1, NOL7, NOP53, NOP56, NOVA1, NPAS3, NPC2, NPY1R, NR2F1, NR2F2, NR3C1, NR3C2, NR4A1, NR4A3, NRDC, NRF1, NRIP1, NRP1, NSA2, NSMCE2, NT5C, NTAN1, NUCB1, NUDC, NUDT4, NUFIP2, NUP107, NUP153, NUP58, NUP98, NUPR1, NXN, OAF, OAZ1, OGN, OGT, OLFML3, OMD, OPHN1, OPTN, ORMDL1, OS9, OSBPL1A, OSBPL8, OSBPL9, OSMR, OSR2, OST4, OSTC, OTUD4, P4HA1, P4HA2, P4HB, PABPC1, PABPC4, PACSIN2, PALLD, PALM, PAM, PAMR1, PAPPA, PARD3, PARK7, PARVA, PATJ, PAWR, PBX1, PCBP1, PCDH18, PCDH9, PCF11, PCGF5, PCNX1, PCNX4, PCOLCE, PCSK5, PCYOX1, PDCD4, PDE10A, PDE1A, PDE3A, PDE4C, PDE4DIP, PDE5A, PDE7A, PDGFRB, PDIA3, PDIA4, PDIA6, PDK4, PDLIM1, PDLIM2, PDLIM3, PDLIM5, PDXDC1, PDZD2, PDZRN3, PEAK1, PEBP1, PEG10, PEG3, PELI1, PELI2, PER1, PER2, PER3, PET100, PFDN5, PFN1, PGAM1, PGK1, PGLS, PGM5, PGRMC1, PHB2, PHF20, PHIP, PHLDB1, PHLDB2, PHLPP1, PID1, PIGT, PIM1, PIM3, PITPNB, PITPNC1, PJA2, PKD2, PKM, PLAC9, PLAGL1, PLCB1, PLCG2, PLD1, PLD3, PLD5, PLEC, PLEKHH2, PLK3, PLP2, PLPP1, PLPP3, PLS3, PLSCR1, PLSCR4, PLTP, PLXDC2, PLXNA2, PLXNC1, PMF1, PMP22, PNISR, PNO1, PNRC1, PNRC2, PODN, POGZ, POLD4, POLR1D, POLR2A, POLR2I, POLR2J3, POLR2L, POU2F1, PPIA, PPIB, PPIC, PPP1CB, PPP1R10, PPP1R12B, PPP1R13B, PPP1R14B, PPP1R15A, PPP2CA, PPP2CB, PPP2R1B, PPP2R2A, PPP3CA, PPP6R3, PRDM2, PRDX1, PRDX2, PRDX4, PRDX5, PRDX6, PRELID1, PRELP, PREPL, PREX2, PRICKLE1, PRICKLE2, PRKAG2, PRKCA, PRKCE, PRKCI, PRKG1, PRKN, PRLR, PRMT1, PRNP, PROS1, PRR16, PRRC2C, PRRX1, PRSS23, PSAP, PSD3, PSMA7, PSMB1, PSMB3, PSMB4, PSMB5, PSMB6, PSMC5, PSMD7, PSMD8, PSME4, PTBP2, PTGDS, PTGER3, PTGIS, PTMA, PTMS, PTN, PTP4A2, PTPN1, PTPN13, PTPRG, PTPRK, PTPRM, PTTG1IP, PUM1, QKI, QSOX1, RAB11A, RAB13, RAB31, RAB34, RAB5C, RAB7A, RAB8B, RABAC1, RABEP1, RABGAP1L, RABGEF1, RABL6, RAC1, RACK1, RAD23A, RAI2, RALGAPA1, RALGPS2, RAMP1, RAPGEF2, RARRES1, RARRES2, RASA1, RASAL2, RASSF8, RBFOX2, RBIS, RBL2, RBM17, RBM23, RBM25, RBM26, RBM3, RBM39, RBM5, RBM6, RBM7, RBMS1, RBMS3, RBMX, RBP1, RBPMS, RBX1, RC3H1, RCAN2, RCN1, RCN3, RCOR1, RDH10, REEP3, REEP5, REL, RERE, RERG, REX1BD, REXO2, RFX1, RFX2, RFX3, RGCC, RGMA, RGS2, RHOB, RHOC, RHOJ, RHOU, RIN2, RLF, RNASE4, RNASEK, RND3, RNF111, RNF122, RNF144A, RNF149, RNF150, RNF152, RNF19A, RNF38, RNH1, ROBO1, ROMO1, ROR1, RORA, RPF2, RPL10, RPL10A, RPL11, RPL12, RPL13, RPL13A, RPL14, RPL15, RPL17, RPL18, RPL18A, RPL19, RPL21, RPL22, RPL23A, RPL24, RPL26, RPL27, RPL28, RPL29, RPL3, RPL30, RPL32, RPL34, RPL35, RPL35A, RPL36, RPL36A, RPL36AL, RPL37, RPL37A, RPL39, RPL4, RPL41, RPL5, RPL6, RPL7, RPL7A, RPL8, RPLP0, RPLP1, RPLP2, RPN2, RPRD2, RPS10, RPS11, RPS12, RPS13, RPS14, RPS15, RPS15A, RPS16, RPS17, RPS18, RPS19, RPS19BP1, RPS2, RPS20, RPS21, RPS23, RPS24, RPS25, RPS26, RPS27, RPS27A, RPS28, RPS29, RPS3, RPS3A, RPS4X, RPS5, RPS6, RPS6KA3, RPS6KA5, RPS7, RPS8, RPS9, RPSA, RRAS, RRAS2, RRBP1, RSL24D1, RSPO3, RSRC1, RSRC2, RSRP1, RTN2, RTN4, RTRAF, RTTN, RUFY3, RUNX1T1, RWDD1, RYBP, S100A11, S100A13, S100A4, S100A6, SAFB2, SAMD4A, SAMHD1, SARAF, SARNP, SAT1, SAT2, SAV1, SBDS, SBNO1, SBNO2, SCAF11, SCAND1, SCAPER, SCARB2, SCN7A, SCPEP1, SDC4, SDCBP, SDF2L1, SDF4, SDK1, SEC11A, SEC24D, SEC61B, SEC61G, SECISBP2, SELENOH, SELENOM, SELENOP, SELENOW, SEM1, SEMA3D, SEMA4A, SEMA5A, SENP5, SENP6, SEPTIN11, SEPTIN2, SEPTIN7, SEPTIN9, SERF2, SERINC1, SERP1, SERPINB1, SERPINF1, SERPING1, SESN2, SET, SETD2, SETD3, SF3B1, SF3B2, SF3B5, SF3B6, SFMBT2, SFPQ, SFRP1, SFRP2, SFRP4, SGCD, SGCE, SGIP1, SH3BGRL3, SH3BP5, SH3D19, SH3RF1, SHLD2, SIK2, SIK3, SIPA1L2, SIRT1, SIVA1, SKI, SKIL, SLC12A2, SLC16A1, SLC19A2, SLC25A13, SLC25A3, SLC25A33, SLC25A37, SLC25A44, SLC25A5, SLC25A6, SLC2A13, SLC2A3, SLC2A4RG, SLC36A4, SLC37A3, SLC39A1, SLC39A14, SLC40A1, SLC60A2, SLC7A2, SLC7A8, SLC8A1, SLC9A1, SLC9A9, SLC9B2, SLIT3, SLMAP, SMARCA1, SMARCA2, SMARCE1, SMDT1, SMG6, SMOC2, SMPDL3A, SMS, SMURF2, SMYD3, SNCAIP, SNED1, SNRNP70, SNRPB, SNRPD2, SNX3, SNX9, SOAT1, SOBP, SOCS2, SOCS3, SOD2, SOD3, SORBS1, SORBS3, SOX4, SOX5, SPAG9, SPARC, SPARCL1, SPCS1, SPCS2, SPCS3, SPEF2, SPOCK1, SPON1, SPON2, SPRED2, SPRY1, SPRY2, SPSB1, SPSB3, SPTAN1, SPTBN1, SRGAP1, SRM, SRP14, SRPRA, SRSF5, SRSF7, SRSF9, SSBP1, SSBP2, SSBP3, SSBP4, SSH2, SSR2, SSR3, SSR4, ST13, ST3GAL1, ST3GAL4, ST3GAL5, ST6GALNAC6, STARD13, STAT3, STEAP2, STIP1, STK17A, STK24, STMN1, STOM, STRN3, STUB1, STX12, STX16, STX18, STX5, STXBP5, SUCO, SUGCT, SUMF1, SUMO2, SUN2, SUPT3H, SVEP1, SYAP1, SYNE1, SYNE2, SYNPO2, SYPL1, SYTL4, TAB2, TACC1, TAF10, TAF3, TAGLN, TAGLN2, TALDO1, TAMALIN, TANC1, TANGO6, TANK, TARS3, TASOR2, TAX1BP3, TBC1D1, TBC1D15, TBC1D23, TBC1D2B, TBC1D4, TBC1D5, TBCK, TBL1X, TCEAL3, TCEAL4, TCF4, TCF7L1, TCF7L2, TENM3, TENM4, TET2, TFDP2, TFPI, TGFB1I1, TGFB3, TGFBR2, TGFBR3, TGM2, THADA, THBS1, THBS2, THSD7A, THUMPD1, THY1, TIMP1, TIMP2, TIMP3, TIPARP, TJP1, TKT, TLE1, TLE4, TLE5, TLN1, TLN2, TMA7, TMBIM4, TMBIM6, TMED10, TMED2, TMED4, TMEM147, TMEM14C, TMEM165, TMEM179B, TMEM205, TMEM219, TMEM258, TMEM263, TMEM43, TMEM47, TMEM50A, TMEM59, TMEM98, TMOD1, TMSB10, TMSB4X, TNFAIP2, TNFAIP3, TNFRSF12A, TNFRSF1A, TNFSF10, TNFSF12, TNKS, TNRC6C, TNS1, TNXB, TOMM20, TOMM6, TOMM7, TOP1, TOR1AIP1, TP53BP1, TP53BP2, TPI1, TPM1, TPM2, TPM4, TPST1, TPT1, TRA2A, TRA2B, TRAM1, TRAPPC2L, TRAPPC5, TRERF1, TRIB1, TRIO, TRIOBP, TRIR, TRMT112, TRPC1, TRPS1, TSC22D2, TSC22D3, TSHZ2, TSHZ3, TSPAN4, TSPYL2, TUBA1A, TUBA1C, TUBB4B, TUBB6, TUFM, TUSC3, TWIST2, TXLNG, TXN, TXNDC5, TXNIP, TXNRD1, TYW1B, UBA52, UBAP1, UBASH3B, UBB, UBC, UBE2E2, UBE2G1, UBE2H, UBE2M, UBE2S, UBL3, UBL5, UBR3, UBR5, UBTD2, UBXN1, UBXN4, UGCG, UGDH, UMAD1, UPF2, UQCC5, UQCR10, UQCR11, UQCRB, UQCRH, UQCRQ, USP36, USP9X, UST, UTRN, UVRAG, UXT, VAMP2, VAMP5, VASN, VCAN, VCL, VCP, VDAC2, VEGFA, VEGFB, VGLL3, VGLL4, VIM, VKORC1, VMP1, VPS13B, VPS28, VPS51, WARS2, WDFY2, WDR33, WDR43, WDR70, WDR83OS, WEE1, WLS, WNK1, WNT9A, WRN, WSB1, WT1, WTAP, WWC2, WWOX, WWP1, XBP1, XPO1, XPR1, XRCC5, XRN2, XRRA1, XYLT1, YARS1, YBX1, YBX3, YIF1A, YPEL3, YWHAB, YWHAE, YWHAG, YWHAQ, YWHAZ, ZBTB16, ZBTB20, ZBTB38, ZC3HAV1, ZCCHC7, ZDHHC14, ZEB2, ZFAND5, ZFHX3, ZFHX4, ZFP36, ZFP36L1, ZFP36L2, ZFYVE9, ZHX2, ZHX3, ZMIZ1, ZNF106, ZNF302, ZNF331, ZNF407, ZNF483, ZNF503, ZNF516, ZNF518A, ZNF521, ZNF638, ZNF644, ZNRF2, ZRANB3, ZSWIM6
